Gene lists read by software from the paper's tables and supplementary files (Rummagene). Names were converted to human gene symbols, whatever the organism studied; row order is not kept.

Genes (6): DSC2 DSP KLHL24 NRAP RBCK1 TNNI3K
Column: genes-14-00182.nxml--Genotype

Paper: PMC9858866
